Gene lists read by software from the paper's tables and supplementary files (Rummagene). Names were converted to human gene symbols, whatever the organism studied; row order is not kept.

Genes (40): ACAN ADAMTS10 ADAMTS17 ADIPOQ ALPL ANKH BGN CASP8 COL11A1 COL11A2 COL12A1 COL1A1 COL27A1 COL3A1 COL5A1 DCN DEFB1 EFEMP1 ESRRB FBN2 FGF10 FGF3 FGFR1 GDF5 IL1B IL1RN IL6 IL6R ITGB3 KDR LUM MMP1 MMP10 MMP12 MMP3 MMP8 THBS2 TIMP2 TNC VEGFA
Column: pone.0274354.s007.docx-0-Gene_Name
Caption: **S3 Table**  Genes previously associated with ligament and tendon injury.(DOCX)  Click here for additional data file

Genes (44): ABCA13 ABCC1 ABCD4 ACAD9 AK2 AK3 ATP10A CAPN2 CATSPER2 COL11A1 COL12A1 DHODH EYS F13A1 F5 GDF9 GKN2 GMPR2 GUCY2C HNF4G INHA KCNJ12 KIF23 KLHL27 KMT2C MASP1 MLH1 MPZL3 MYO18A NLRP14 NPHP4 OVCH2 PEX6 PKHD1L1 PMM1 PMS2 PNKD RTEL1 SEC24D SI SLC26A7 SLC7A2 SPG11 TTC38
Column: pone.0274354.s006.docx-0-Gene
Caption: **S2 Table**  Candidate list of genes with predicted mutations in Family A and Family B.Genes in bold depict predicted pathogenic mutations shared in Family A and B.(DOCX)  Click here for additional data file

Paper: PMC9536556
